Gene lists read by software from the paper's tables and supplementary files (Rummagene). Names were converted to human gene symbols, whatever the organism studied; row order is not kept.

Genes (76): CXCR2, F2RL2, GALR2, MC3R, QRFPR, NTSR2, CX3CR1, NPY1R, MC1R, NPFFR2, OXTR, CXCR5, CCR8, TSHR, GHRHR, FZD4, CCR10, CCR4, RXFP4, BDKRB1, NPY5R, F2R, GALR1, NPSR1, MC5R, SCTR, NTSR1, GALR3, CCRL2, RXFP1, VIPR1, CXCR3, VIPR2, CCR6, CRHR2, UTS2R, AVPR1A, RXFP3, NMUR2, PRLHR, CXCR6, GIPR, MLNR, PTH2R, LHCGR, NPY2R, CMKLR1, NPFFR1, C3AR1, XCR1, CXCR1, BDKRB2, CCR2, F2RL3, C5AR1, CRHR1, FSHR, MC2R, NMUR1, AVPR1B, GHSR, HRH4, CALCR, GLP1R, RXFP2, GCGR, CCR7, PTH1R, ADCYAP1R1, MC4R, CCR1, AVPR2, TRHR, CCR9, CCR3, CCR5
Column: kisl-07-04-1118195-s001.docx-1-Gene_symbol
Caption: Supplemental_files.docx

Genes (15): GHSR, NPFFR1, GLP1R, BDKRB1, CCR10, C3AR1, CCR7, SCTR, OXTR, VIPR2, CCR1, NPY1R, BDKRB2, F2RL2, F2R
Column: kisl-07-04-1118195-s001.docx-2-Module_GPCR
Caption: Supplemental_files.docx

Paper: PMC4878264
